Source: Rummagene, which extracts columns of genes from supplementary tables. Genes are given as human symbols even where the study used another organism, and not in the table's order.

Genes (15): CDC42 CEBPZ DNM1L EGF FOS MAPK9 MAT2A MNAT1 PEX11A POLR1C PPP2R5E PTK2B PTPN6 SRC TFDP1
Column: oncotarget-08-83673.nxml--Gene_symbol
Caption: genes. Full list of hub genes and their molecular functions are shown in Table **3**  Hub genes of downstream signaling network regulated by CEACAM6SRCDNM1LPOLR1CPEX11AEGFMNAT1PTPN6PTK2BCDC42MAPK9MAT2APPP2R5ETFDP1FOSCEBPZ

Paper: PMC5663545
